Paper: PMC10186612
Source: Rummagene, which extracts columns of genes from supplementary tables. Genes are given as human symbols even where the study used another organism, and not in the table's order.

Column: ACEL-22-e13830.nxml--XP_subtype
Caption: Subtype‐dependent (see Table **4**)  Summary of mouse models of xeroderma pigmentosumXPAXPBXpby/yXPCXPDXpdXPCS aXPEXPFXPGXPVERCC1Ercc1−/−
Genes (8): ERCC1, XPC, ERCC5, POLH, ERCC4, XPA, ERCC2, ERCC3
